Paper: PMC12820465
Gene lists read by software from the paper's tables and supplementary files (Rummagene). Names were converted to human gene symbols, whatever the organism studied; row order is not kept.

Column: crc-25-0411_supplementary_table_2_suppst2.xlsx-Suppl_Table_2-Supplemental_Table_2_Gene_signature_for_ADMI_Up_and_ADMI_Down
Genes (19): CLDN7, CP, DBI, DSG2, FADS2, KRT19, MGST1, PDZK1IP1, PHLDB2, PIGR, PROM1, RAB27B, SCARA3, SEMA6A, SHROOM3, SOX4, SPP1, WFDC2, WNT4

Column: crc-25-0411_supplementary_table_2_suppst2.xlsx-Suppl_Table_2-Unnamed_1
Genes (17): CELA2A, CELA3B, CLPS, CLU, CPA1, CPB1, CTRB1, CTRL, DMBT1, EEF1A1, KLK1, PNLIPRP1, PRSS3, REG3G, SPINK1, SYCN, TPT1

Column: crc-25-0411_supplementary_table_5_suppst5.xlsx-Suppl_Table_5-Supplemental_Table_5_Twenty_housekeeping_genes_for_Figure_5D
Genes (20): ACTB, ALAS1, B2M, GAPDH, GUSB, HMBS, HPRT1, HSP90AB1, PGK1, PPIA, RPL13A, RPL19, RPL32, RPLP0, RPS18, SDHA, TBP, TFRC, UBC, YWHAZ

Column: crc-25-0411_supplementary_table_6_suppst6.xlsx-Suppl_Table_6-Supplemental_Table_6_PI3K-AKT_and_Rho_GTPase_gene_set_used_in_Figure_5
Genes (34): AKT1, AKT2, AKT3, BAD, BCL2L1, CASP9, CDKN1A, CDKN1B, CHUK, FOXO1, FOXO3, FOXO4, GSK3A, GSK3B, HSP90AA1, KPNA1, MAP3K5, MAPKAP1, MLST8, MTOR, PDPK1, PRKACA, PRKDC, RAF1, RICTOR, SFN, SRC, TBC1D4, YWHAB, YWHAE, YWHAG, YWHAH, YWHAQ, YWHAZ

Column: crc-25-0411_supplementary_table_6_suppst6.xlsx-Suppl_Table_6-Unnamed_2
Genes (368): A2M, ABI1, ABI2, ABL1, ABR, ACTB, ACTG1, ACTR2, ACTR3, AHCTF1, AKAP13, AR, ARAP1, ARAP2, ARAP3, ARHGAP1, ARHGAP10, ARHGAP11A, ARHGAP12, ARHGAP17, ARHGAP18, ARHGAP19, ARHGAP21, ARHGAP22, ARHGAP24, ARHGAP25, ARHGAP26, ARHGAP27, ARHGAP28, ARHGAP29, ARHGAP30, ARHGAP31, ARHGAP32, ARHGAP33, ARHGAP35, ARHGAP39, ARHGAP4, ARHGAP42, ARHGAP44, ARHGAP45, ARHGAP5, ARHGAP6, ARHGAP8, ARHGAP9, ARHGDIA, ARHGDIB, ARHGDIG, ARHGEF1, ARHGEF10, ARHGEF10L, ARHGEF11, ARHGEF12, ARHGEF15, ARHGEF16, ARHGEF17, ARHGEF18, ARHGEF19, ARHGEF2, ARHGEF26, ARHGEF3, ARHGEF35, ARHGEF37, ARHGEF38, ARHGEF39, ARHGEF4, ARHGEF40, ARHGEF5, ARHGEF6, ARHGEF7, ARHGEF9, ARPC1A, ARPC1B, ARPC2, ARPC3, ARPC4, ARPC5, B9D2, BAIAP2, BCR, BRK1, BUB3, CALM1, CCNE1, CDC20, CDC37, CDC42, CDCA8, CDH1, CDKN1B, CENPC, CENPE, CENPF, CENPH, CENPL, CENPN, CENPO, CENPP, CENPQ, CENPS, CENPT, CENPU, CFL1, CFTR, CHN1, CHN2, CIT, CKAP5, CLASP1, CLASP2, CLIP1, CTNNA1, CTNNB1, CTTN, CUL3, CYBA, CYBB, CYFIP2, DAAM1, DEPDC7, DIAPH1, DIAPH2, DIAPH3, DLC1, DLG4, DSN1, DVL1, DVL2, DVL3, DYNC1H1, DYNC1I2, DYNC1LI1, DYNC1LI2, DYNLL1, DYNLL2, ECT2, EVL, FAM13A, FAM13B, FGD1, FGD2, FGD3, FGD4, FLNA, FMNL1, FMNL2, FMNL3, GMIP, GNA13, GOPC, GRB2, H2AC20, H2AC6, H2AJ, H2AX, H2AZ1, H2AZ2, H2BC12, H2BC15, H2BC21, H2BC4, H2BC5, H3-3A, H3-3B, H3C4, H4C16, H4C8, HGS, HSP90AA1, HSP90AB1, INCENP, INPP5B, IQGAP1, IQGAP2, ITGB1, ITGB3BP, ITSN1, KALRN, KDM1A, KDM4C, KIF2A, KIF2C, KIF5B, KLC1, KLC2, KLC3, KLC4, KNL1, KNTC1, KTN1, LIMK1, LIMK2, LIN7B, LRRC41, MAD1L1, MAD2L1, MAPK1, MAPK11, MAPK14, MAPK3, MAPRE1, MCF2L, MEN1, MIS12, MRTFA, MYH10, MYH11, MYH14, MYH9, MYL12B, MYL6, MYL9, MYLK, MYO9A, MYO9B, NCF2, NCF4, NCK1, NCKAP1, NCKAP1L, NCKIPSD, NCOA2, NDE1, NDEL1, NET1, NF2, NGEF, NOXA1, NSL1, NUDC, NUP107, NUP133, NUP160, NUP37, NUP43, NUP85, NUP98, OBSCN, OCRL, OPHN1, PAFAH1B1, PAK1, PAK2, PAK3, PDPK1, PFN1, PFN2, PIK3C3, PIK3R2, PIK3R4, PIN1, PKN1, PKN2, PKN3, PLEKHG2, PLEKHG5, PLIN3, PLK1, PMF1, PPP1CB, PPP1CC, PPP1R12A, PPP1R12B, PPP1R14A, PPP2CA, PPP2CB, PPP2R1A, PPP2R1B, PPP2R5A, PPP2R5B, PPP2R5C, PPP2R5D, PPP2R5E, PRC1, PREX1, PRKCA, PRKCD, PRKCZ, PTK2, RAB9A, RAB9B, RAC1, RAC2, RAC3, RACGAP1, RALBP1, RANBP2, RANGAP1, RASGRF2, RCC2, RHOA, RHOB, RHOBTB1, RHOBTB2, RHOBTB3, RHOC, RHOD, RHOF, RHOG, RHOJ, RHOQ, RHOT1, RHOT2, RHOU, RHOV, RHPN1, RHPN2, ROCK1, ROCK2, RPS27, RTKN, S100A9, SCAI, SEC13, SEH1L, SFN, SGO2, SKA2, SOS1, SOS2, SPDL1, SRC, SRF, SRGAP1, SRGAP3, STARD13, STARD8, SYDE1, SYDE2, TAGAP, TAOK1, TAX1BP3, TIAM1, TIAM2, TRIO, TRIP10, TUBA1A, TUBA1B, TUBA1C, TUBA4A, TUBA8, TUBB2A, TUBB2B, TUBB3, TUBB4A, TUBB4B, TUBB6, VAV1, VAV2, VAV3, VHL, WAS, WASF1, WASF2, WASF3, WASL, WIPF1, WIPF2, WIPF3, XPO1, YWHAB, YWHAE, YWHAG, YWHAH, YWHAQ, YWHAZ, ZW10, ZWILCH, ZWINT
